Paper: PMC5474473
Gene lists read by software from the paper's tables and supplementary files (Rummagene). Names were converted to human gene symbols, whatever the organism studied; row order is not kept.

Column: fimmu-08-00665.nxml--Gene_defect
Caption: which susceptibility to gamma-herpes viruses such as CMV and Epstein–Barr virus (EBV) occurs. Table **1**  EBV susceptibilityITKMAGT1CD27CORO1ASH2D1AXIAPMCM4PRF1, UNC13D, STX11, STXBP3LYST, RAB27A, AP3B1, BLOC1S6Leaky SCID, most combined immunodeficiencies, WASP, WIPF1, PLCG2, PRKCD, ORAI1, STIM1, IKBKG, CASP8, STAT1 GOF, DOCK8, GATA2
Genes (7): MAGT1, SH2D1A, XIAP, CD27, CORO1A, MCM4, ITK
